Paper: PMC10202962
Gene lists read by software from the paper's tables and supplementary files (Rummagene). Names were converted to human gene symbols, whatever the organism studied; row order is not kept.

Column: 41389_2023_476_MOESM11_ESM.xlsx-DEG_between_ecMYC_and_noMYC-Gene
Caption: target genes of MYC were enriched in samples within ecMYC (Fig. 6A) (Supplementary Table **S5**)  Table S5
Genes (320): ZMAT4, CER1, NHLH1, ZYX, OVOL2, PAM, KIRREL3, ITGA4, DCLK1, TSPAN9, RIPPLY3, MXI1, FABP5, DCDC2, PLEKHG5, GSTM2, PLPP7, MANSC1, RGS10, ABLIM2, ISL1, PITPNM1, PDE5A, PHLDB1, ZNF117, TCERG1L, FGF14, NTNG2, UGT3A1, MPP2, ATP2B2, PLCD3, COL22A1, CPEB1, CHMP4C, LRFN1, MAPKAPK3, MOCS1, ICA1, PCSK6, RASEF, RNF183, TCF15, NPM2, LCK, MFGE8, KCNH8, BCL2, UCN3, SUSD4, SCARB1, RASSF6, SMIM22, CADPS2, HOXD11, CIART, PROX1, MAPK4, EDA, PRR15L, PTPRZ1, SRXN1, PDE1C, CFAP44, SLC27A3, B3GNT5, ZEB2, KIF13B, CPNE2, FOXA1, ELAPOR1, C2orf92, HK2, LGR4, PDE2A, TTYH2, CLDN3, FOS, BLVRB, NCALD, FGGY, MBP, FBLN7, ADCY7, RGL3, ANO9, FZD9, DUSP9, ATP2A3, FLI1, FOXA2, SALL3, NKAIN2, PCSK2, NUDT11, CNKSR3, JHY, SHTN1, MEIS3, ALPL, IGFBP5, EGFLAM, FHL2, DLL1, MAP1LC3A, TESMIN, IL23A, GPX8, TNFRSF25, OPRL1, ASIC1, ENOSF1, TSPAN18, SATB2, CHRNA1, TJP2, TUBB4A, STAC, DOCK11, IFFO2, SRGAP1, FAM111A, ANKRD33B, PLEKHA2, LPL, CCNE2, PREX1, TMEM150C, RNF182, MPZL3, CHRFAM7A, DGKB, KITLG, TCF19, GNB3, MST1R, F2R, PPL, SCNN1A, IPO8, NTN3, MICAL2, PLCH2, PALD1, ST14, EPHA8, SLC6A15, RHBDF2, DLX2, TRPM8, MECOM, SPAG1, LMO7, FBLIM1, KLHL14, MTURN, ATP8B1, PCOLCE2, KRT18, ERICH5, SYNE3, SHROOM3, ERV3-1, COL27A1, ETS2, BMAL1, MS4A8, RAMP1, DDC, PATJ, SOX13, ADAMTS2, CYB5A, MGAT4B, POLI, PODXL, NELL1, KIRREL2, EVA1A, KLF5, OLFM1, LTBR, RIOX2, SH3BP5, CRACDL, CCDC122, LGALS8, GCNT1, FBXO32, LMO4, PARP12, ANXA5, GHRH, LNX1, PLXNA2, ASCL1, SMAD7, VAMP8, CFLAR, FGD3, ZNF322, WFDC2, SACS, ARHGEF38, MB, C11orf52, OLFM2, BMF, ANKRD35, PRUNE2, SYK, PLAAT1, NRP2, OLIG2, ADCYAP1R1, TOX, MGAT4A, FAT1, KLRG2, GAS2L3, SCG2, SPMIP6, AMN, TFF3, PLEKHH2, MORN3, MPZL2, LGSN, CTSL, DYNC1I1, GRP, PEX39, TRMT9B, GCNT2, PRRG1, SCN1B, ADAMTSL1, B3GALT4, PSTPIP1, CHRNA7, RFLNB, PCSK1, DNALI1, ATP1A3, YBX3, DYNLT2B, PKDCC, AMN1, CEBPD, GCHFR, CHST15, NPNT, TFAP2A, SPARC, MARCHF4, CAMKV, PRPH, TMC4, GRIP1, KCNA1, NEFL, ELF3, CABLES1, NUAK1, TSHZ2, RIMS2, GAP43, CIDEB, EPS8L2, MYC, SNCAIP, ANKRD6, KSR1, NALF1, RND3, CA12, HPCA, SLCO4A1, AMER1, PBX1, PIAS3, SLC2A12, STK32A, ZNF517, SOX21, ZBTB7C, MINDY4, DIAPH2, GAL, FARP1, FAM131C, CAMKK1, MYO5B, QPCT, ZEB1, BAMBI, CCDC30, MCUB, KIAA1614, FHL1, LMO3, FREM2, LOXL1, NEUROD1, PDE4DIP, RETREG1, INPPL1, TDRD7, GALNT7, APOBEC2, KIF12, AKR1B10, ATP2C2, PLPP5, SEC11C, FGFR2, FAM124A, DECR1, KCTD14, SLC17A7
